Paper: PMC8695730
Source: Rummagene, which extracts columns of genes from supplementary tables. Genes are given as human symbols even where the study used another organism, and not in the table's order.

Column: DataSheet_1.docx-0-Abbreviation
Caption: the pathological features of chronic rejection, such as interstitial fibrosis and tubular atrophy ( **Figure S1**)  Click here for additional data file
Genes (23): CCL11, CCL19, CCL2, CCL21, CCL3, CCL5, CCL7, CCL8, CXCL1, CXCL10, CXCL11, CXCL12, CXCL2, CXCL3, CXCL5, FGF2, IL10, IL18, IL2, IL4, IL6, TNF, VEGFD
